Paper: PMC4113481
Source: Rummagene, which extracts columns of genes from supplementary tables. Genes are given as human symbols even where the study used another organism, and not in the table's order.

Column: v1.xml-Table_2-Competing_endogenous_RNAs
Genes (7): CD34, CDC42, FN1, HMGA2, PTEN, VAPA, ZEB2
